Gene lists read by software from the paper's tables and supplementary files (Rummagene). Names were converted to human gene symbols, whatever the organism studied; row order is not kept.

Genes (11): ABCC2 FKBP4 MAN2A1 ALAS1 TARS1 CLPX FMO5 POR SLC7A2 CROT GNE
Column: bi500707c.nxml--gene
Caption: be defined? Within the 54 proteins commonly identified as being rhythmic in SILAC studies, **1**  Rhythmically Expressed Genes at Protein and mRNA Levels in Mouse LiverPORFKBP4TARSALAS1ABCC2CLPXCROTSLC7A2FMO5GNEMAN2A1

Paper: PMC4302021
